Paper: PMC5019413
Gene lists read by software from the paper's tables and supplementary files (Rummagene). Names were converted to human gene symbols, whatever the organism studied; row order is not kept.

Column: pone.0162808.s001.xlsx-MiHA-Gene
Caption: Tables showing the in silico analyses of MiHA, allelic variants and the reference set of peptides.(XLSX)  Click here for additional data file
Genes (53): OAS1 GLE1 DHX33 PUM3 ERAP1 HEATR1 HMSD PDCD11 ARHGDIB ZNF419 PFAS AKAP13 UGT2B17 RESF1 GSTP1 PGAP6 TRIP10 ZDHHC6 USP15 EBI3 SWAP70 CENPM ZNFX1 ITGB2 NUP133 DPH1 MYO1G BCL2A1 SON PNP GEMIN4 NDC80 FUCA2 NCAPD3 TTK HMHB1 WNK1 CTSH MOB3A CCL4 P2RX5 PRCP ARHGAP45 CYBA BCAT2 P2RX7 SLC1A5 SP110 TOR3A CLYBL APOBEC3B TYMP SRGN

Column: pone.0162808.s001.xlsx-Allelic_variants-Gene
Caption: Tables showing the in silico analyses of MiHA, allelic variants and the reference set of peptides.(XLSX)  Click here for additional data file
Genes (47): SLC1A5 CTSH CYBA PUM3 ARHGAP45 ZDHHC6 PFAS TRIP10 MYO1G TOR3A BCL2A1 PRCP HMHB1 P2RX7 HEATR1 GLE1 WNK1 RESF1 EBI3 SWAP70 PNP ARHGDIB MOB3A OAS1 NDC80 USP15 PDCD11 TTK BCAT2 DHX33 CCL4 NUP133 DPH1 TYMP FUCA2 GSTP1 ZNFX1 SON ERAP1 PGAP6 SP110 NCAPD3 AKAP13 SRGN CLYBL APOBEC3B GEMIN4

Column: pone.0162808.s001.xlsx-Reference_set-Gene
Caption: Tables showing the in silico analyses of MiHA, allelic variants and the reference set of peptides.(XLSX)  Click here for additional data file
Genes (20): PFAS FUCA2 NDC80 APOBEC3B UGT2B17 PDCD11 PRCP NCAPD3 ERAP1 RESF1 GEMIN4 CLYBL PGAP6 BCAT2 CCL4 ARHGAP45 MYO1G DHX33 PUM3 WNK1
